Paper: PMC11929460
Gene lists read by software from the paper's tables and supplementary files (Rummagene). Names were converted to human gene symbols, whatever the organism studied; row order is not kept.

Column: pnas.2421254122.sd04.xlsx-Sheet1-Gene
Genes (51): ANXA7 AP3D1 BMP15 CABLES1 CASK CCS CELF1 CHRFAM7A CPEB3 DIDO1 DPPA3 E2F4 EOMES FANCG FKBP4 FOXA2 FOXO3 FUS GH1 KDM3B LIN28A LMNA MCL1 MGA NCOA6 NEMP1 PANK2 PAX6 PDE4D PDGFB PIN1 PLG RAD23B RSPO1 SCAPER SCD SIRT1 SIRT6 SLC13A1 SLC30A1 SMARCB1 SOX3 SPAG6 STRADA TBX6 THRA TYROBP UBE3A WT1 ZBTB7B ZFX
